Gene lists read by software from the paper's tables and supplementary files (Rummagene). Names were converted to human gene symbols, whatever the organism studied; row order is not kept.

Genes (33): AHNAK, BAZ1B, CCT8, CEBPZ, DDX18, DDX5, EXOSC10, GNL2, GPATCH4, HELLS, HNRNPA1, HNRNPK, IFI16, INCENP, JUP, MAP4, MKI67, MPHOSPH10, NAT10, NOC3L, NOP2, NPM1, NUCLEOLIN, PINX1, PRPF3, RPL3, RSL1D1, SURF6, TDP2, TEX10, UTP14A, XAB2, ZFP91
Column: v1.xml-Table_1-Gene_Name

Genes (32): AHNAK, BAZ1B, CCT8, CEBPZ, DDX18, DDX5, EXOSC10, GNL2, HELLS, HNRNPA1, HNRNPK, IFI16, INCENP, JUP, MAP4, MKI67, MPHOSPH10, NAT10, NOC3L, NOP2, NPM1, NUCLEOLIN, PINX1, PRPF3, RPL3, RSL1D1, SURF6, TDP2, TEX10, UTP14A, XAB2, ZFP91
Column: v1.xml-Table_1-Ensemble_ID

Genes (322): ABCF1, ACACA, ACTB, ACTN4, AFF1, AHCTF1, AHNAK, AKAP17A, AKR1C3, ALDOA, ANKRD11, ANXA1, ANXA2, APOC3, ARGLU1, ASS1, ATAD5, ATP5F1A, ATP5F1B, ATRX, AURKAIP1, BAZ1B, BAZ2A, BBX, BOD1L1, C19orf53, C1orf35, CCDC137, CCDC59, CCDC71, CCDC86, CCT3, CCT6A, CCT8, CDC5L, CDCA2, CDK12, CDK13, CEBPZ, CENPC, CHD3, CHD4, CHD7, CPS1, CWC25, DCD, DDX18, DDX21, DDX24, DDX27, DDX3X, DDX46, DDX5, DDX54, DDX56, DEK, DHX16, DHX8, DKC1, DNAJC2, DNAJC21, DNMT1, DNTTIP2, EBNA1BP2, EEF1G, EEF2, EIF4A1, EIF5A, EIF5B, ELOA, ENO1, EXOSC10, EZR, FABP5, FASN, FAU, FLNA, FN1, FTSJ3, GAPDH, GNL2, GNL3, GNL3L, GON4L, GOT2, GPATCH4, GTPBP4, H1-0, H1-10, H1-2, H1-4, H1-5, H2AC7, H2BC21, H2BC9, H3-4, H4C8, HBA1, HBB, HELLS, HMGXB4, HNRNPA1, HNRNPA2B1, HNRNPC, HNRNPD, HNRNPK, HNRNPU, HP1BP3, HSP90AA1, HSP90AB1, HSP90B1, HSPA1A, HSPA5, HSPA6, HSPA8, HSPA9, HSPD1, IFI16, ING1, JUP, KMT2A, KNOP1, KRT1, KRT18, KTN1, LARP7, LCOR, LDHA, LDHB, LEPR, LLPH, LMNA, LRRC59, LUC7L2, LUC7L3, LYAR, MACF1, MACROH2A1, MAP1B, MAP4, MAP7D1, MCCC1, MDK, MED1, METAP2, MKI67, MPHOSPH10, MPHOSPH8, MRPL34, MTDH, MYBBP1A, MYH9, NAT10, NCAM2, NEMF, NHSL3, NIFK, NIPBL, NKAPD1, NKTR, NOC3L, NOP2, NOP56, NOP58, NPM1, NSA2, NSD2, NSD3, NUCLEOLIN, NUMA1, NUSAP1, PA2G4, PARP1, PC, PCBP1, PCCA, PFN1, PGK1, PHB2, PHF2, PHF20, PHF8, PHGDH, PHIP, PHRF1, PINX1, PKM, POLR1G, PPAN-P2RY11, PPIA, PPIG, PRDX1, PRDX2, PRP4K, PRPF3, PRPF38B, PRSS1, PSIP1, PTGES3, PTMS, PUM3, RACK1, RAN, RBBP6, RBM25, RBM28, RBM34, RBM39, REXO4, RFC1, RPL10, RPL11, RPL13, RPL13A, RPL14, RPL15, RPL17, RPL18, RPL18A, RPL19, RPL21, RPL22, RPL23A, RPL24, RPL26, RPL27, RPL27A, RPL28, RPL29, RPL3, RPL31, RPL32, RPL34, RPL35, RPL36, RPL36A, RPL36AL, RPL37, RPL37A, RPL4, RPL5, RPL6, RPL7, RPL7A, RPL8, RPLP0, RPS14, RPS2, RPS20, RPS23, RPS24, RPS25, RPS26, RPS27, RPS27A, RPS29, RPS3, RPS3A, RPS4X, RPS6, RPS8, RPSA, RRP12, RRP1B, RRP8, RRS1, RSBN1L, RSL1D1, S100A9, SART1, SCAF1, SERBP1, SF3B2, SFN, SFSWAP, SGO2, SHROOM3, SLIT2, SLTM, SMARCA4, SNRNP70, SON, SP110, SPTY2D1, SRP72, SRPK1, SRRM2, SRSF11, SUMO2, SURF6, TAF3, TAOK1, TCF20, TCOF1, TDP2, TEX10, THOC2, TKT, TMEM263, TNFAIP2, TOP1, TOP2A, TSR1, TTF1, TTN, TUBA1B, TUBB4B, TXN, U2SURP, UBA52, UPF3B, USP36, USP42, UTP14A, VIM, WDR46, XAB2, XPC, ZC3H13, ZFP91, ZNF609, ZNF638
Column: 41467_2026_78560_MOESM8_ESM.xlsx-Fig_1_Ei-Unnamed_0

Genes (298): ABCF1, ACACA, ACTB, AFF1, AHCTF1, AHNAK, AKAP17A, AKR1C3, ALDOA, ANKRD11, ANXA2, APOC3, ARGLU1, ASS1, ATAD5, ATP5F1A, ATP5F1B, ATRX, AURKAIP1, BAZ2A, BBX, BOD1L1, C19orf53, C1orf35, CCDC137, CCDC59, CCDC71, CCDC86, CCT3, CCT6A, CDC5L, CDCA2, CDK12, CDK13, CEBPZ, CENPC, CHD3, CHD4, CHD7, CPS1, CWC25, CXXC1, DDX18, DDX21, DDX24, DDX27, DDX3X, DDX46, DDX5, DDX54, DDX56, DEK, DHX16, DHX8, DKC1, DNAJC2, DNAJC21, DNMT1, DNTTIP2, EBNA1BP2, EEF2, EIF4A1, EIF5A, EIF5B, ELOA, ENO1, EZR, FABP5, FASN, FAU, FLNA, FN1, FTSJ3, GAPDH, GNL2, GNL3, GNL3L, GPATCH4, GTPBP4, H1-0, H1-10, H1-2, H1-4, H1-5, H2AC7, H2BC21, H2BC9, H3-4, H4C8, HBA1, HBB, HELLS, HMGXB4, HNRNPA1, HNRNPA2B1, HNRNPC, HNRNPD, HNRNPK, HNRNPU, HP1BP3, HSP90AA1, HSP90AB1, HSP90B1, HSPA1A, HSPA6, HSPA8, HSPD1, IFI16, INCENP, ING1, JUP, KMT2A, KNOP1, KRT1, KRT18, KTN1, LARP7, LCOR, LDHA, LDHB, LEPR, LLPH, LRRC59, LUC7L2, LUC7L3, LYAR, MACF1, MACROH2A1, MAP1B, MAP4, MAP7D1, MCCC1, MED1, METAP2, MKI67, MPHOSPH10, MPHOSPH8, MRPL34, MTDH, MYBBP1A, MYH9, NCAM2, NEMF, NIPBL, NKAPD1, NKTR, NOC3L, NOP16, NOP2, NOP56, NOP58, NPM1, NSA2, NSD2, NSD3, NUCLEOLIN, NUMA1, NUSAP1, PA2G4, PARP1, PC, PCBP1, PCCA, PFN1, PGK1, PHF2, PHF20, PHF8, PHIP, PHRF1, PINX1, PKM, POLR1G, PPAN-P2RY11, PPIA, PPIG, PRDX1, PRDX2, PRP4K, PRPF38B, PRSS1, PSIP1, PTGES3, PTMS, PUM3, RACK1, RAN, RBBP6, RBM25, RBM28, RBM34, RBM39, REXO4, RFC1, RPL10, RPL11, RPL13, RPL14, RPL15, RPL17, RPL18, RPL18A, RPL19, RPL21, RPL22, RPL23A, RPL24, RPL26, RPL27, RPL27A, RPL28, RPL29, RPL3, RPL31, RPL32, RPL34, RPL35, RPL36, RPL36A, RPL36AL, RPL37, RPL37A, RPL4, RPL6, RPL7, RPL7A, RPL8, RPS13, RPS14, RPS19BP1, RPS23, RPS25, RPS26, RPS27, RPS27A, RPS29, RPS3, RPS3A, RPS4X, RPS6, RPS8, RPSA, RRP12, RRP1B, RRP8, RRS1, RSBN1L, RSL1D1, S100A9, SART1, SCAF1, SERBP1, SF3B2, SFN, SFSWAP, SGO2, SHROOM3, SLIT2, SLTM, SNRNP70, SON, SP110, SPTY2D1, SREK1, SRP72, SRPK1, SRRM2, SRSF11, SUMO2, SURF6, TAF3, TAOK1, TCF20, TCOF1, THOC2, TKT, TMEM263, TNFAIP2, TOP1, TOP2A, TSR1, TTF1, TTN, TUBA1B, TUBB4B, TXN, U2SURP, UBA52, UPF3B, USP36, USP42, VIM, WDR46, XAB2, XPC, ZC3H13, ZFP91, ZNF638
Column: 41467_2026_78560_MOESM8_ESM.xlsx-Fig1_Eii-Unnamed_0

Paper: PMC13812048
